Gene lists read by software from the paper's tables and supplementary files (Rummagene). Names were converted to human gene symbols, whatever the organism studied; row order is not kept.

Genes (375): ACIN1 RPN1 RPL18 PSMD2 RHOJ DES BCL2L2 FGG RTN4 SERBP1 PON2 SARS1 ARAP3 RAD21 SNRPA1 PDHA1 ASPH S100A16 RRAS2 CDH1 ECI2 AOC3 SNRPD3 RABGAP1L APEX1 BPIFB1 LUC7L2 HNRNPAB HNRNPA2B1 RUVBL1 RPL17 SPTBN1 NUDT21 GNAI3 ARRB1 EHD4 CAV2 NDUFA10 COPB1 TARS1 SUCLG2 HNRNPM GSTP1 NONO SEPTIN11 XPO7 ATP5F1A NUCKS1 CSE1L CAVIN2 TARDBP TGM2 RPL3 MYH14 JUP PDIA3 GUSB TNPO1 CA2 ARF6 RPL32 GAPDH SNRPD2 RPL12 NDUFS1 RAB1A H2AX GLIPR2 GPC4 PGK1 SNRPB RCC2 PSMC1 STAT3 WDR1 IMMT SLC44A2 USO1 GATD3 DSG2 ARMC10 LRRFIP1 ISOC1 TCP1 H3C1 CAST SRSF6 ACTR3 USP4 EEF1G HMGN3 PPP1CA FHL1 BCAM HSP90B1 COPA ITGA1 CTTN PSIP1 RAB21 SELENBP1 RARS1 ARL8B CAPN2 ANPEP CCT8 CLASP2 RPS6 CS HDGF ARHGDIA GNAS RPS7 ATP1A1 SHMT2 LIMS1 CAVIN1 SORBS3 ACTN4 IPO5 DLAT RO60 CAV1 ATP2B1 SRSF1 EPHX1 MAPK3 TPI1 LMO7 CSRP1 EEF2 GSTT1 MRC2 MAT2A CTNNA1 GSTA4 RBM8A GFPT1 KRT8 KRAS CCAR2 FSCN1 LMNB1 SUB1 LMNB2 TMT1A GNB2 HBA1 RBM10 RPL22 ATP5F1B PPIB FKBP3 CFL1 RPS4X BTF3L4 RPL23 EIF1AX SEPTIN2 CCT5 UTRN SDHA TRA2B PSMD1 DSTN EIF6 PPP1R12A TBCD RAB7A CANX CORO1C SNX9 HNRNPA1 HSPA4 H2BC15 SNX5 DTNA RAC1 SARNP ANXA6 ADAM10 CCT2 CAPZA1 RPS19 HSPB1 THY1 NACA ZRANB2 GSK3B TRAP1 NUCLEOLIN UBA6 TMED10 FKBP5 RPS3A CHMP4B YES1 SLC25A6 LRPPRC RPS8 MYH9 TOMM70 CCT6A SEPTIN10 ALDH3A2 HMGN1 IDH1 HSP90AA1 CALU U2AF1 KRT18 IGF2BP2 PECAM1 CTNNB1 HNRNPC LMNA ALCAM DYNC1H1 VIM ARGLU1 RPL10 THRAP3 ESD GNAI2 ALDH1L2 SNRNP70 GNB1 EWSR1 MESD TPPP3 PYGL CBX1 KRT15 FBLN5 CARHSP1 TRA2A SLC34A1 DLD H4C1 RBM14 CD9 MYOF ADH5 CAPZB CD47 HADH SAFB SRSF3 CYB5R3 BCAP31 SERPINA5 MCM3 UBA52 GOT2 RAP1A PTBP1 STK24 FBL FARP1 CRIP2 NNT LRPAP1 VPS35 RPL31 MYL12A PDAP1 EFHD2 HNRNPA0 UBAP2L RBM3 RPS18 HNRNPA3 HDGFL2 RALA EIF4H PCBP1 ITGB1 RHOA CAMK2D RBM39 DDX42 PURA CPT2 ATP5PO LRP1 RNPS1 SNRPA GNA11 OXCT1 PPFIBP1 FGA HNRNPD SERF2 USP7 QDPR FUS RPL30 EPCAM CPM CNN3 RPS25 EIF4B CKAP4 BTF3 NUDC HNRNPH1 TMPO PHB2 STXBP2 RSU1 RAP1B OGDH TMA7 SEPTIN9 YWHAQ AP2A2 RAB10 PSMB4 HSPE1 TUFM KTN1 CCT3 RPS5 RPS23 CTSH S100A10 HNRNPH3 RPS14 IGF2R NSFL1C RANBP1 PDXK GNB4 H2AZ1 ANXA2 AHNAK RPS16 SET SUCLA2 CALD1 HMGB2 PLS3 GPRC5A GANAB RAB14 PSMA2 GDI1 EDF1 BGN STOM PTPN11 ACTB POR HSPD1 MYH10 F11R ELAVL1 CAND1 HADHA PPID PNN HDGFL3 NMNAT1 CCT7 ERP29 BCLAF1 TCEA1 TMED7 FERMT2 PITPNB NPEPPS RBMX COPS5 XPO1 DNAJC8
Column: jciinsight-9-181228-s144.xlsx-6_Diff_expressed_proteins-Unnamed_10

Genes (380): ELAVL1 CLIC4 CANX HNRNPH3 CCT2 MYH9 STRAP WDR44 CBX3 YWHAQ RAB1A NUMA1 ATP5F1A TMED7 PSMA5 NDUFS1 SLC44A2 ARHGEF7 CAMK2D METAP2 CCT7 RHOJ LAMB1 RRAS2 COPG1 CPM CAST LMNA TMA7 PPIA EIF6 ALDH1L2 RHOA ACIN1 KRAS RABGEF1 IPO5 GPC4 RSU1 F11R COPA RABGAP1L RPL22 LMNB2 CAV2 RPS19 STK24 PRKACA DDX39B HNRNPA3 MTARC2 STAT1 TCEA1 SRSF7 LRPAP1 HNRNPR LONP1 ANXA2 HSDL2 EIF5B CORO1C SNRNP200 MYEF2 TNPO1 RO60 EEF1G CCT4 OTUB1 RBBP4 HNRNPA1 ALDH1A1 DTNA HNRNPA0 TAGLN GATD3 EPHX1 PPIB ACTR3 AASDHPPT CTNNB1 FUS ITGB1 GOT2 NUCKS1 DNM1L LCP1 IFIT5 GNB1 ANXA6 RTN4 SEPTIN2 PSMD12 APEX1 SRSF6 SDHA PTGR1 AHSA1 EIF4B SNRPD3 TBCA UTRN GLG1 HK1 SUB1 SYNCRIP BPIFB1 COPB1 HGS SNRNP70 EML4 GFPT1 UQCRC1 SNRPA RAB5A GPRC5A TARDBP CAVIN1 MYO1C OSBP CAPN1 RAD21 AK3 STOM SRSF1 KRT18 EIF3L RARS1 HNRNPA2B1 HNRNPC NPEPPS EIF3M ATXN10 RPS6 VPS29 JUP PID1 PON2 RPL31 GNAI2 APMAP MAPK3 BCLAF1 CTNNA1 ACO1 RPL18 CAPZA1 CHMP4B FGA ZC3H18 FABP5 CA2 RPL3 KARS1 HMGN1 CAPZA2 GAPDH PSMA7 RALA CSPG4 RPN1 PECAM1 BCAP31 DARS1 PITPNB RAB21 SMC1A PPFIBP1 HNRNPM COPG2 PCBP1 RAB10 HNRNPH1 ACTB TPPP3 POR VDAC2 ESD LYVE1 CDH1 COPS4 PSIP1 EEF2 OGDH PYGL CCT5 GNB2 SLC25A6 NDUFA9 AP2A2 CCT8 MCM3 SLC4A1 CD44 ANP32A PSMC3 H2AX KRT15 ACTA2 ADAM10 CS RPN2 LASP1 NES PTK7 HNRNPD FBL AP2A1 NUCLEOLIN OCLN FARP1 H3C1 CSRP1 LMO7 RPS25 KRT8 PSMB4 DLD OPA1 CSRP2 CAPN2 HNRNPAB SERF2 GNA11 CSE1L SELENBP1 PCNA CAND1 ARGLU1 PSMC1 CAVIN2 HPRT1 ATL3 CCT6A H2AZ1 TGM2 PDHA1 CYB5R3 AHCYL1 LMNB1 CAMP GLIPR2 CD47 EWSR1 BCAM TARS1 RAB7A RAC1 GNB4 SARNP CTTN TKT SRRM1 SORBS3 NACA DYNC1H1 NARS1 IGF2R TMPO RAP1A PCYOX1 SERBP1 HDGFL3 GYS1 ICAM1 PSMC2 ACTN4 TCP1 SERPINA5 CDC42 FHL1 RPS3A DTD1 XPO7 LUC7L2 HADHA CAV1 SPTBN1 PLPP1 ILF3 LUC7L3 XPO1 MYOF PDIA5 EPCAM RPS7 PPP1R12A PRDX6 NDUFV1 RPS4X CLASP2 GBE1 PGRMC1 QARS1 NUDT21 UBA52 LMAN2 NNT DNAJC8 DDB1 PDAP1 CAPZB SART3 CD9 SEC22B LTA4H GNAS SRSF3 THY1 ARHGDIA RAP1B RUVBL1 OXCT1 EIF3C CPT2 DSG2 NUDC DSTN UBA6 GSN RPS5 MAOA UGGT1 YES1 UBAP2L TMED10 TRA2B VAMP3 HSPA4 LRP1 CALD1 VPS35 FGG HCFC1 RBM8A CNN3 KCTD12 HDAC2 ARL8B H2BC15 CNN1 TOMM70 ARPC1B RPL17 MESD SERPINB1 PPP2R1A WDR82 AASS H4C1 ASPH PLEC VDAC3 HAGH ALDH3A2 KTN1 RAB11B CKAP4 MACF1 PNN RPS16 RPA1 ZRANB2 RPS14 HMGN3 RPS3 HNRNPDL TPI1 EIF4H TSN COPB2 TMT1A PSMD1 QDPR SUPT16H RAB6A ATP2B1 XRCC5 P4HB MYH10 ATP1A1
Column: jciinsight-9-181228-s144.xlsx-6_Diff_expressed_proteins-Unnamed_18

Genes (10): CCT7 HADHA FGA CTSL OAT CCT2 TUFM FKBP5 FGG CCT6A
Column: jciinsight-9-181228-s144.xlsx-6_Diff_expressed_proteins-Unnamed_26

Genes (292): SLC25A6 ITGB1 PPFIBP1 LAMA3 ACTR3 PSIP1 FARSB RANBP2 RHOJ NDUFS1 PSMC2 TACSTD2 RPS25 RPL17 KRT8 LAMB3 MCM3 ATP5F1B ATP2B1 EFEMP1 MAP1S MAT2A SLK RPL5 APMAP TARDBP JUP RPN1 SLC34A1 ITGAV ZRANB2 RAB21 UGGT1 BCAM SORBS3 RPL30 DDOST CD2AP NUDC SRSF3 SNX2 RPL10 RAD21 PRELP GNA11 ITGA1 KARS1 HNRNPH3 GYG1 TGM2 RAP1B LRPAP1 LUC7L2 RPS16 PPP2R2A ANXA11 LAMA5 RAB1A FN1 EIF4B SOD2 HADHA BPIFB1 CAMK2D ARHGDIA CANX H3C1 CDC42 PDGFRB SNU13 NNT DYNC1H1 LONP1 KRT18 EIF4G1 MYH10 GNAI3 PALLD RABGAP1L ISOC1 GPI LMNA TMED10 PCYOX1 MYH9 AARS1 MAP4 CAPZA2 WDR44 PDAP1 FGA DOCK9 YES1 FGG VPS29 PSMC3 PLPP1 THRAP3 EMILIN1 ACADVL PON2 PPIB TGFBI ANXA6 RPL23 PPM1F NIBAN1 CGN SPTAN1 NARS1 COMT CTNNB1 ANXA2 HSPA4 ROCK2 COPA GPC4 ASPH FHOD1 LASP1 RSU1 PPIA ACIN1 ALDH3A2 APEX1 AP2A2 TTR QARS1 HK1 CS THY1 SLC4A1 ARPC1B LMO7 PRPSAP1 SNRPD3 NACA SEC22B CHMP4B ETFA ALDH1A1 PALM2AKAP2 COPB1 UBA52 EFHD2 RPS4X CCT2 EWSR1 VDAC2 CAT SEPTIN2 OGDH ARCN1 SPAG9 MAP2K1 H2BC15 GTF2I RPS19 CDH1 TCP1 RAB7A FHL1 FKBP5 HNRNPF TRIOBP RTN4 NUMA1 EPCAM SERPINB1 CYB5R3 FABP5 CTTN CAVIN2 GOT2 RALA HNRNPH1 PPP1R12A STK24 H2AX SRSF1 GLIPR2 ARL8B DSTN CD9 EIF5B NDUFA9 HMGN1 GNAS RPS5 TRA2B IDH2 PSMB4 RO60 RPS23 ARGLU1 CD47 GNAI2 TMPO TMED7 RPS3 RAC1 RPL21 CALD1 IGF2R USP7 RPS7 PSMB3 STOM CLIC4 IPO5 SLC44A2 RPS3A TUFM LMNB2 RPL3 GNB1 CYC1 EPRS1 SET SARNP SRSF6 CCT8 MCAM MYLK ALDH1L2 CAPN2 PSMC1 CAV2 TPI1 RPS8 RPS14 LMAN2 ATL3 RHOA CAV1 HNRNPA2B1 SRSF7 SUB1 CAPZB PLG RARS1 CKAP4 SARS1 CAND1 RPL32 NUCLEOLIN PSMD3 RPL15 SRRM1 NUCKS1 BGN ARMC10 OAT PECAM1 TMT1A PHB2 LMNB1 CCT5 SUCLG1 BCAP31 FARP1 ADAM10 RPL22 RRBP1 CA2 CCT6A CTNNA1 EEF2 MYOF MACF1 POR GANAB COL15A1 MTARC2 VDAC3 GPRC5A CORO1C IMMT ANP32A YWHAB LRP1 SERPINA5 BCLAF1 ILF3 ATP1A1 F11R EPHX1 CCT7 LAP3 OSBP FBL KRT15
Column: jciinsight-9-181228-s144.xlsx-6_Diff_expressed_proteins-Unnamed_34

Genes (58): RPL13A RPS8 RPL10A NDUFA11 H1-3 PGLYRP1 RPL10 RPL29 RPL3 S100A9 RPS26 RPL21 CORO1A AIDA RPL13 HP HNRNPU H4C1 H2BC26 RPL26 LCN2 RPL32 H1-10 RPL36 H1-0 RPL37A H2AZ2 RPL6 RPS24 PDS5B RPL34 H1-4 RPL36AL ELANE RPL19 MACROH2A2 S100A12 LTF S100A8 RPL35 RPL4 TENT2 RPS3A CAMP COL15A1 PHRF1 COL6A3 RPS13 H2AX FGF2 RPL8 MACROH2A1 TCERG1 COL6A1 H3C15 COL6A2 RPL23A RPS11
Column: jciinsight-9-181228-s144.xlsx-6_Diff_expressed_proteins-Unnamed_42

Genes (47): HSPB1 CAST RPS24 PARP1 LCN2 ELANE RPL6 DKC1 RPS26 MTCH2 RPL23A PXN COPS6 TENT2 RHOB LCP1 TMA7 H1-10 RPL21 HP ARPC5L EMILIN1 CORO1A RPL32 DDX5 H2AZ2 RPL36AL RPL37A NUMA1 CAPRIN1 NDUFA11 RPL34 PHRF1 S100A9 S100A8 PGLYRP1 CARHSP1 FGF2 NPNT RPL36 RPL29 LTF S100A12 CAMP COL15A1 SERPINB4 H2AX
Column: jciinsight-9-181228-s144.xlsx-6_Diff_expressed_proteins-Unnamed_50

Genes (14): CAMP HP STOM PGLYRP1 S100A9 S100A8 ELANE RBMS2 PTK7 LCN2 S100A12 ATP1A1 TRIP6 LTF
Column: jciinsight-9-181228-s144.xlsx-6_Diff_expressed_proteins-Unnamed_58

Genes (13): HP CSNK1A1 S100A8 CORO1A PGLYRP1 SERPINB4 LTF DSP ELANE S100A9 S100A12 LCN2 CAMP
Column: jciinsight-9-181228-s144.xlsx-6_Diff_expressed_proteins-Unnamed_66

Paper: PMC11457856 (part 3 of 3)
